Paper: PMC6437215
Gene lists read by software from the paper's tables and supplementary files (Rummagene). Names were converted to human gene symbols, whatever the organism studied; row order is not kept.

Column: 41467_2019_9374_MOESM2_ESM.xlsx-Sheet1-SUPPLEMENTARY_DATA_1_Genes_targeted_by_the_blood_panel
Caption: all known fusion genes in cancer as manually curated from literature and publically available databases**1**  Supplementary Data 1
Genes (202): ABL1, ABL2, ACSL6, ACVR1, AFF3, ALK, ARNT, ASXL1, ATIC, BCL10, BCL11A, BCL11B, BCL2, BCL3, BCL6, BCL7A, BCL9, BCOR, BCR, BIRC3, CARS1, CBFA2T3, CBFB, CCDC6, CCND1, CCND2, CCND3, CD274, CDK6, CDKN2A, CDX2, CEP43, CHIC2, CIITA, CLTC, CLTCL1, CNTRL, CREBBP, CRLF2, CSF3R, DDR2, DDX10, DDX6, DEK, DUSP22, EIF4A2, ELF4, ELN, EP300, ERC1, ERG, ETS1, ETV6, EVI2A, EVI2B, EWSR1, FCGR2B, FCRL4, FGFR1, FGFR3, FIP1L1, FLI1, FOXP1, FSTL3, FUS, GATA2, H4C9, HIP1, HLF, HOXA11, HOXA13, HOXA9, HOXC13, HOXD11, HOXD13, HSP90AB1, IKZF1, IL2, IL21R, IL3, IRF4, IRF8, ITK, JAK2, KAT6A, KAT6B, KDM5A, KDSR, KLK2, KMT2A, LCK, LMO1, LMO2, LPP, LUC7L2, LYL1, MAF, MAFB, MALT1, MCM3AP, MECOM, MLF1, MLLT10, MN1, MNX1, MRTFA, MSI2, MTCP1, MUC1, MYC, MYH11, NACA, NAMPT, NCOA2, NFKB2, NFYC, NIN, NOTCH1, NPM1, NSD1, NSD2, NSD3, NUMA1, NUP214, NUP98, OLIG2, OPN1LW, P2RY8, PAFAH1B2, PAX5, PBX1, PCM1, PCSK7, PDCD1LG2, PDE4DIP, PDGFRA, PDGFRB, PER1, PICALM, PITX2, PML, POU2AF1, PPP1CB, PRDM16, PRPF40B, PRPF8, PRRX1, PRSS3, PSIP1, RABEP1, RALGDS, RANBP17, RAP1GDS1, RARA, RBM15, RHOH, RMI2, RNF213, RPL21, RPL22, RPN1, RUNX1, RUNX1T1, RUNX2, SBDS, SET, SF3A1, SF3B1, SMAD5, SNX29, SPECC1, SRSF2, STIL, SYK, TAF15, TAL1, TBL1XR1, TBX21, TCF3, TCL1A, TCL1B, TFG, TFPT, TFRC, THRA, TLX1, TLX3, TNFRSF17, TOP1, TPM3, TPM4, TRIM24, TRIP11, TTL, U2AF1, U2AF2, YPEL5, ZBTB16, ZMYM2, ZNF384, ZNF521, ZRSR2

Column: 41467_2019_9374_MOESM2_ESM.xlsx-Sheet1-Unnamed_1
Caption: all known fusion genes in cancer as manually curated from literature and publically available databases**1**  Supplementary Data 1
Genes (202): ABL1, ABL2, ACSL6, ACVR1, AFF3, ALK, ARNT, ASXL1, ATIC, BCL10, BCL11A, BCL11B, BCL2, BCL3, BCL6, BCL7A, BCL9, BCOR, BCR, BIRC3, CARS1, CBFA2T3, CBFB, CCDC6, CCND1, CCND2, CCND3, CD274, CDK6, CDKN2A, CDX2, CEP43, CHIC2, CIITA, CLTC, CLTCL1, CNTRL, CREBBP, CRLF2, CSF3R, DDR2, DDX10, DDX6, DEK, DUSP22, EIF4A2, ELF4, ELN, EP300, ERC1, ERG, ETS1, ETV6, EVI2A, EVI2B, EWSR1, FCGR2B, FCRL4, FGFR1, FGFR3, FIP1L1, FLI1, FOXP1, FSTL3, FUS, GATA2, H4C9, HIP1, HLF, HOXA11, HOXA13, HOXA9, HOXC13, HOXD11, HOXD13, HSP90AB1, IKZF1, IL2, IL21R, IL3, IRF4, IRF8, ITK, JAK2, KAT6A, KAT6B, KDM5A, KDSR, KLK2, KMT2A, LCK, LMO1, LMO2, LOC124903372, LPP, LUC7L2, LYL1, MAF, MAFB, MALT1, MCM3AP, MECOM, MLF1, MLLT10, MN1, MNX1, MRTFA, MSI2, MTCP1, MUC1, MYC, MYH11, NACA, NAMPT, NCOA2, NFKB2, NFYC, NIN, NOTCH1, NPM1, NSD1, NSD2, NSD3, NUMA1, NUP214, NUP98, OLIG2, OPN1LW, P2RY8, PAFAH1B2, PAX5, PBX1, PCM1, PCSK7, PDCD1LG2, PDE4DIP, PDGFRA, PDGFRB, PER1, PICALM, PITX2, PML, POU2AF1, PPP1CB, PRDM16, PRPF40B, PRPF8, PRRX1, PRSS3, PSIP1, RABEP1, RALGDS, RANBP17, RAP1GDS1, RARA, RBM15, RHOH, RMI2, RNF213, RPL21, RPL22, RPN1, RUNX1, RUNX1T1, RUNX2, SBDS, SET, SF3A1, SF3B1, SMAD5, SNX29, SPECC1, SRSF2, STIL, SYK, TAL1, TBL1XR1, TBX21, TCF3, TCL1A, TCL1B, TFG, TFPT, TFRC, THRA, TLX1, TLX3, TNFRSF17, TOP1, TPM3, TPM4, TRIM24, TRIP11, TTL, U2AF1, U2AF2, YPEL5, ZBTB16, ZMYM2, ZNF384, ZNF521, ZRSR2

Column: 41467_2019_9374_MOESM3_ESM.xlsx-Sheet1-SUPPLEMENTARY_DATA_2_Genes_targeted_by_the_solid_panel
Caption: one panel for solid tumours (including prostate, lung, sarcoma, ovarian and bladder) that targeted **2**  Supplementary Data 2
Genes (251): ABCB9, ACKR3, ACSL3, ADGRG7, AFF3, AHRR, AKAP9, ALDH2, ALK, ASPSCR1, ATF1, ATIC, BAG4, BAIAP2L1, BCOR, BRAF, BRD3, BRD4, CAMTA1, CANT1, CARS1, CASP7, CATSPERZ, CCAR2, CCDC6, CCNB1IP1, CCNB3, CCND1, CCND3, CD274, CD74, CD8A, CDH11, CDKN1A, CDX1, CHCHD7, CHN1, CIC, CIITA, CLTC, CNBP, COL12A1, COL1A1, COL1A2, COL4A5, COL6A3, COX6C, CREB1, CREB3L1, CREB3L2, CRTC1, CRTC3, CSF1, CSF1R, CTLA4, CTNNB1, CXCL9, DDIT3, DDX5, DUX4, EBF1, EGFR, EIF3E, EIF4A2, ELK4, EML4, EOMES, EP300, EPC1, EPCAM, ERC1, ERG, ERLIN2, ESRRA, ETV1, ETV4, ETV5, ETV6, EWSR1, EZR, FEV, FGF8, FGFR1, FGFR2, FGFR3, FHIT, FIP1L1, FLI1, FOXO1, FOXO4, FUS, GLI1, GOLGA5, GOPC, GPC3, GZMA, GZMB, HERPUD1, HEY1, HJURP, HMGA1, HMGA2, HNRNPA2B1, HOOK3, HPR, IL2, IL23A, IL2RA, IRF2BP2, JAZF1, KIF5B, KIT, KLF17, KLK2, KLK4, KRAS, KTN1, LHFPL6, LIFR, LMO1, LPP, LRIG3, LRP1, MAML2, MET, MIPOL1, MN1, MRTFB, MSH2, MUTYH, MYB, MYC, NAB2, NCOA1, NCOA2, NCOA4, NDRG1, NFATC2, NFIB, NONO, NOTCH1, NOTCH2, NR4A3, NRG1, NTRK1, NTRK2, NTRK3, NUTM1, NUTM2A, NUTM2B, NUTM2E, OGA, OMD, PAFAH1B2, PATZ1, PAX3, PAX7, PAX8, PBX1, PBX3, PCM1, PCSK7, PDCD1LG2, PDGFB, PDGFRA, PHF1, PIK3CA, PLAG1, PLPP3, POU5F1, PPARG, PPFIBP1, PRCC, PRF1, PRKAR1A, PSPC1, PTGFRN, PTPRK, RAD51B, RAF1, RANBP2, RELCH, RET, RGS17, RMI2, ROS1, RPS10, RSPO2, RSPO3, SDC4, SDHA, SDHB, SDHD, SEC16A, SEC22B, SEC31A, SEPTIN14, SFPQ, SLC34A2, SLC45A3, SLC49A4, SMARCB1, SMARCE1, SP3, SPATA2, SRGAP3, SS18, SS18L1, SS18L2, SSX1, SSX2, SSX4, STAT6, SUZ12, TACC1, TACC3, TAF15, TBL1XR1, TCEA1, TCF12, TCF7L2, TEC, TENM4, TERT, TET1, TFE3, TFEB, TFG, TGFBR3, THRAP3, TMPRSS2, TNF, TP53, TPM3, TPM4, TPR, TRIM24, TRIM27, TRIM33, USP6, VTI1A, WASF2, WIF1, WT1, WWTR1, YWHAE, YY1, ZDHHC7, ZFTA, ZNF331, ZNF444

Column: 41467_2019_9374_MOESM3_ESM.xlsx-Sheet1-Unnamed_1
Caption: one panel for solid tumours (including prostate, lung, sarcoma, ovarian and bladder) that targeted **2**  Supplementary Data 2
Genes (252): ABCB9, ACKR3, ACSL3, ADGRG7, AFF3, AHRR, AKAP9, ALDH2, ALK, ASPSCR1, ATF1, ATIC, BAG4, BAIAP2L1, BCOR, BRAF, BRD3, BRD4, CAMTA1, CANT1, CARS1, CASP7, CATSPERZ, CCAR2, CCDC6, CCNB1IP1, CCNB3, CCND1, CCND3, CD274, CD74, CD8A, CDH11, CDKN1A, CDX1, CHCHD7, CHN1, CIC, CIITA, CLTC, CNBP, COL12A1, COL1A1, COL1A2, COL4A5, COL6A3, COX6C, CREB1, CREB3L1, CREB3L2, CRTC1, CRTC3, CSF1, CSF1R, CTLA4, CTNNB1, CXCL9, DDIT3, DDX5, DUX4, EBF1, EGFR, EIF3E, EIF4A2, ELK4, EML4, EOMES, EP300, EPC1, EPCAM, ERC1, ERG, ERLIN2, ESRRA, ETV1, ETV4, ETV5, ETV6, EWSR1, EZR, FEV, FGF8, FGFR1, FGFR2, FGFR3, FHIT, FIP1L1, FLI1, FOXO1, FOXO4, FUS, GLI1, GOLGA5, GOPC, GPC3, GZMA, GZMB, HERPUD1, HEY1, HJURP, HMGA1, HMGA2, HNRNPA2B1, HOOK3, HPR, IL2, IL23A, IL2RA, IRF2BP2, JAZF1, KIF5B, KIT, KLF17, KLK2, KLK4, KRAS, KTN1, LHFPL6, LIFR, LMO1, LPP, LRIG3, LRP1, MAML2, MET, MIPOL1, MN1, MRTFB, MSH2, MUTYH, MYB, MYC, NAB2, NCOA1, NCOA2, NCOA4, NDRG1, NFATC2, NFIB, NONO, NOTCH1, NOTCH2, NR4A3, NRG1, NTRK1, NTRK2, NTRK3, NUTM1, NUTM2A, NUTM2B, NUTM2E, OGA, OMD, PAFAH1B2, PATZ1, PAX3, PAX7, PAX8, PBX1, PBX3, PCM1, PCSK7, PDCD1LG2, PDGFB, PDGFRA, PHF1, PIK3CA, PLAG1, PLPP3, POU5F1, PPARG, PPFIBP1, PRCC, PRF1, PRKAR1A, PSPC1, PTGFRN, PTPRK, RAD51B, RAF1, RANBP2, RELCH, RET, RGS17, RMI2, ROS1, RPS10, RSPO2, RSPO3, SDC4, SDHA, SDHB, SDHD, SEC16A, SEC22B, SEC31A, SEPTIN14, SFPQ, SLC34A2, SLC45A3, SLC49A4, SMARCB1, SMARCE1, SP3, SPATA2, SRGAP3, SS18, SS18L1, SS18L2, SSX1, SSX2, SSX4, STAT6, SUZ12, TACC1, TACC3, TAF15, TBL1XR1, TCEA1, TCF12, TCF7L2, TEC, TENM4, TERT, TET1, TFE3, TFEB, TFG, TGFBR3, THRAP3, TMPRSS2, TNF, TP53, TPM3, TPM4, TPR, TRIM24, TRIM27, TRIM33, USP6, VTI1A, WASF2, WDCP, WIF1, WT1, WWTR1, YWHAE, YY1, ZDHHC7, ZFTA, ZNF331, ZNF444

Column: 41467_2019_9374_MOESM6_ESM.xlsx-Sheet1-Unnamed_1
Caption: We first captured RNA from B- (Daudi, Raji, Ramos) and T- (KARPAS4**5**)  Supplementary Data 5
Genes (6): IGH, IGK, IGL, TRA, TRB, TRG
